Paper: PMC6592600
Source: Rummagene, which extracts columns of genes from supplementary tables. Genes are given as human symbols even where the study used another organism, and not in the table's order.

Column: pone.0218116.s005.xlsx-Hoja2-Unnamed_1; pone.0218116.s005.xlsx-Hoja2-Unnamed_2
Caption: miRNAS associated with LES that have been associated proteins post-translational modifications.(XLSX)  Click here for additional data file
Genes (59): PRMT1, PRMT5, COMT, DIMT1, NSD1, UBE2W, UBE2J2, CA13, KMT2C, SP1, DNMT3A, MGMT, DPH5, KMT2D, KMT2A, MTR, PCMT1, CMTR2, METTL16, METTL15, UBE2C, TRMT10C, SETD3, UBE2Z, UBE2R2, CARM1, MECP2, TKT, UBE2L3, CA12, PRDM2, SETD1B, UBE2S, TYW3, NSUN2, TYMS, DNMT3B, SETD2, SETD1A, UBE2D1, UBE2J1, UBE2D2, SUV39H2, UBE2A, ALDH2, KMT2E, UBE2K, UBE2Q1, UBE2D3, ASH1L, TRMT13, TRMT1, METTL3, UBE2E1, UBE2H, SMYD2, RNMT, EZH2, SETD7
